Paper: PMC10246723
Gene lists read by software from the paper's tables and supplementary files (Rummagene). Names were converted to human gene symbols, whatever the organism studied; row order is not kept.

Column: pwac043_suppl_supplementary_material.pdf-19-Unnamed_0
Caption: al., 2018 in human embryos derived from discarded 3-pronucleus (PN) zygotes (Figs. 1A and **S1A**)  Click here for additional data file
Genes (6): CHRNG, PIAS1, RASAL1, REXO1, SYNM, WDFY4
